Gene lists read by software from the paper's tables and supplementary files (Rummagene). Names were converted to human gene symbols, whatever the organism studied; row order is not kept.

Genes (11): ADGRA2, CSF3R, ERVW-1, HID1, HK2, JCAD, LAMB3, MORF4L2, RALGAPA2, RASIP1, WNT3A
Column: Data_Sheet_2.XLSX-Table_S7-Unnamed_1
Caption: addition, the biological processes related to cell proliferation and differentiation were also enriched (see **Supplementary Table S1**)  Click here for additional data file

Genes (23): ADGRA2, AGXT, APOBR, COL17A1, CSF3R, ERVW-1, FSTL3, GDPD3, HID1, HK2, INHA, INTS3, JCAD, LAMB3, LAMC2, MMP12, MORF4L2, PODXL, RALGAPA2, RASIP1, SYMPK, TEAD3, WNT3A
Column: fgene-11-551495.nxml--Hub_genes
Caption: among which the expression trend of 23 genes was consistent in transcriptome and proteome (**Table 2**)  Detailed expression information of hub genes in transcriptome and proteomeCOL17A1MMP12FSTL3AGXTINHALAMC2HK2LAMB3APOBRMORF4L2GDPD3HID1CSF3RWNT3ARASIP1PODXLADGRA2RALGAPA2ERVW-1JCADSYMPKTEAD3INTS3

Paper: PMC7522549
